Paper: PMC12611787 (part 1 of 14)
Source: Rummagene, which extracts columns of genes from supplementary tables. Genes are given as human symbols even where the study used another organism, and not in the table's order.

Column: 41587_2024_2512_MOESM1_ESM.pdf-2-AMBRA1
Genes (10): ARNT, CDKN1A, CREBBP, DYRK1A, INPPL1, KCTD5, MAPK1, NF2, STARD13, TRIP12

Column: 41587_2024_2512_MOESM4_ESM.xlsx-A3_metabol_catabol-ensembl_gene_id
Genes (2479): A1CF, A3GALT2, A4GNT, AAAS, AACS, AADAC, AADACL3, AADACL4, AASDH, AASDHPPT, ABCB10, ABCD1, ABCD2, ABCD3, ABCD4, ABCE1, ABCF1, ABCF2, ABCF3, ABCG8, ABHD1, ABHD10, ABHD11, ABHD12B, ABHD13, ABHD14B, ABHD2, ABHD3, ABHD4, ABHD5, ABHD6, ABHD8, ABI2, ABTB1, ABTB2, ABTB3, ACAD10, ACAD11, ACAD9, ACADL, ACADVL, ACBD3, ACBD4, ACBD6, ACBD7, ACMSD, ACO1, ACOD1, ACOT1, ACOT11, ACOT12, ACOT2, ACOT4, ACOT6, ACOT7, ACOT8, ACOT9, ACOX2, ACOX3, ACOXL, ACP5, ACP6, ACSBG2, ACSF2, ACSF3, ACSL5, ACSL6, ACSM1, ACSM2B, ACSM3, ACSM4, ACSM5, ACSS3, ACTG1, ACYP1, ADA2, ADAD1, ADAD2, ADAR, ADCY10, ADCY4, ADCY8, ADI1, ADO, ADPGK, ADPRM, ADSL, AFMID, AGA, AGAP3, AGK, AGL, AGMAT, AGPAT1, AGPAT2, AGPAT3, AGPAT4, AGPAT5, AHCY, AHCYL1, AHCYL2, AICDA, AIRE, AK3, AK4, AK5, AK6, AK7, AK9, AKR1C3, AKR1C4, AKR1E2, ALDH16A1, ALDH1L2, ALDOC, ALG1, ALG10, ALG10B, ALG11, ALG12, ALG13, ALG14, ALG2, ALG3, ALG5, ALG6, ALG8, ALG9, ALLC, ALOX12, ALOX12B, ALOX15B, ALOXE3, AMACR, AMBRA1, AMDHD1, AMDHD2, AMPD1, AMPD2, AMPD3, AMY1A, AMY1B, AMY1C, ANAPC1, ANAPC11, ANAPC13, ANAPC16, ANAPC2, ANAPC4, ANAPC5, ANAPC7, ANKFY1, ANKIB1, ANXA7, AOAH, AOC1, AOC2, APEH, APIP, APOBEC1, APOBEC2, APOBEC3H, AQP3, AQP6, AQP7, AREL1, ARID1A, ARIH1, ARIH2, ARK2C, ARMC5, ARRDC1, ARRDC4, ARSI, ARSJ, ARSK, AS3MT, ASB1, ASB10, ASB11, ASB12, ASB13, ASB14, ASB15, ASB16, ASB17, ASB18, ASB2, ASB4, ASB5, ASB6, ASB7, ASB8, ASB9, ASCC3, ASH1L, ASIC2, ASIC3, ASNSD1, ASPDH, ASPG, ASPNAT, ATE1, ATF6, ATG10, ATG14, ATG16L2, ATG3, ATG4A, ATG4B, ATG4C, ATG4D, ATG7, ATP10A, ATP10B, ATP10D, ATP11A, ATP11B, ATP11C, ATP12A, ATP13A4, ATP2A2, ATP2B1, ATP2C2, ATP5F1E, ATP5MC1, ATP5MC2, ATP5MC3, ATP5ME, ATP5MF, ATP5MG, ATP5PB, ATP5PF, ATP5PO, ATP6V0D2, ATP6V1C2, ATP6V1E1, ATP6V1E2, ATP6V1F, ATP6V1G1, ATP6V1G2, ATP6V1G3, ATP6V1H, ATP8A2, ATP8B1, ATP8B2, ATP8B3, ATP8B4, ATP9A, ATP9B, ATXN3L, AUH, AUP1, AWAT1, AWAT2, AXIN2, AZIN2, B3GALNT2, B3GALT4, B3GALT5, B3GALT9, B3GAT2, B3GNT3, B3GNT4, B3GNT5, B3GNT6, B3GNT7, B3GNT8, B3GNT9, B4GALNT2, B4GALNT3, B4GALNT4, B4GALT6, B4GALT7, BABAM2, BACH1, BACH2, BAG2, BAG3, BAG4, BAG5, BAG6, BAP1, BARD1, BAZ1A, BAZ1B, BAZ2A, BCKDHA, BCKDHB, BCL11A, BCL2L11, BCL6, BCL6B, BCO1, BCO2, BCOR, BDH2, BECN2, BEST1, BEST3, BFAR, BID, BLZF1, BMAL1, BMF, BNIP3, BNIP3L, BOK, BPGM, BPNT1, BPTF, BRAP, BRCC3, BRWD1, BTBD1, BTBD10, BTBD16, BTBD18, BTBD19, BTBD2, BTBD3, BTBD6, BTBD7, BTBD8, BTBD9, BTRC, BUD23, C19orf12, C1GALT1, C9orf72, CACNA2D4, CACUL1, CACYBP, CAMKMT, CAND1, CAND2, CAPN10, CAPN3, CARNMT1, CARNS1, CASC3, CATSPER1, CATSPERB, CBFB, CBL, CBLB, CBLC, CBLL1, CBR4, CBX4, CBX8, CCIN, CCL28, CCNB1IP1, CCNC, CCNF, CCS, CCT2, CDADC1, CDC16, CDC20, CDC23, CDC26, CDC27, CDC34, CDC37, CDCA3, CDKN1A, CERK, CERKL, CERS1, CERS3, CERS4, CERS5, CES3, CES5A, CGRRF1, CH25H, CHAC1, CHAC2, CHD3, CHD4, CHD5, CHD6, CHDH, CHFR, CHI3L1, CHIA, CHID1, CHKA, CHKB, CHMP3, CHMP4A, CHPF, CHST14, CHST15, CIAO1, CISD2, CISH, CLCN4, CLEC16A, CLIC3, CLIC5, CLIC6, CLOCK, CLYBL, CMBL, CMPK2, CNDP1, CNDP2, CNGA1, CNGA2, CNGA3, CNGA4, CNGB1, CNGB3, CNOT4, CNP, COASY, COMMD3-BMI1, COP1, COPS2, COPS3, COPS4, COPS5, COPS6, COPS7A, COPS7B, COPS8, COPS9, COQ10A, COQ10B, COQ2, COQ3, COQ4, COQ5, COQ6, COQ7, COQ8A, COQ9, COX11, COX15, COX16, COX17, COX18, COX19, COX4I2, COX6A1, COX6B2, COX7A2, COX7A2L, COX7B2, COX8C, CPOX, CPSF1, CPT1C, CRPPA, CRYL1, CRYZL1, CSGALNACT1, CSGALNACT2, CSNK2B, CTBS, CTPS1, CTPS2, CUEDC2, CUL1, CUL2, CUL3, CUL4A, CUL4B, CUL5, CUL7, CUL9, CXXC1, CYB561A3, CYB5B, CYB5D1, CYB5D2, CYB5R2, CYB5R4, CYB5R5, CYBRD1, CYCS, CYLD, CYP11B2, CYP26B1, CYP2A6, CYP2C19, CYP2C8, CYP2C9, CYP2J2, CYP2U1, CYP3A7, CYP3A7-CYP3A51P, CYP4F22, CYP4F3, CYP4F8, CYP4V2, D2HGDH, DAD1, DAP, DAPL1, DAXX, DBT, DCAF1, DCAF10, DCAF11, DCAF12, DCAF13, DCAF15, DCAF4, DCAF5, DCAF6, DCAF7, DCAF8, DCST1, DCTD, DCTPP1, DCUN1D1, DCUN1D2, DCUN1D3, DCUN1D4, DCUN1D5, DDA1, DDB1, DDB2, DDHD1, DDHD2, DDIT3, DDOST, DDRGK1, DDT, DDX18, DDX23, DDX4, DDX41, DDX47, DDX50, DDX52, DDX54, DDX56, DECR2, DEF8, DEGS1, DEGS2, DEPP1, DERA, DERL1, DET1, DGAT1, DGAT2, DGAT2L6, DGKB, DGKH, DGKI, DGKK, DGKQ, DGKZ, DGLUCY, DGUOK, DHCR24, DHDDS, DHDH, DHFR2, DHRS4L2, DHTKD1, DIDO1, DIO2, DIS3L2, DLG3, DLST, DMAC2, DMAC2L, DMGDH, DNAJA1, DNAJB2, DNMT3L, DOLPP1, DPF1, DPF2, DPF3, DPM1, DPM2, DPM3, DPYS, DPYSL3, DPYSL4, DPYSL5, DSEL, DTX1, DTX2, DTX3, DTX3L, DTX4, DYNLL1, DYNLL2, DZIP3, E4F1, ECH1, ECHDC1, ECHDC2, ECHDC3, ECI1, ECI2, ECT2L, EDEM1, EDEM2, EEF1A2, EGR1, EGR2, EI24, EIF3F, EIF3H, EIF4E2, EIF4G2, ELOA, ELOB, ELOC, ELOVL1, ELOVL2, ELOVL3, ENC1, ENGASE, ENO4, ENOX1, ENPP2, ENPP7, ENTPD5, ENTPD8, EP400, EPAS1, EPG5, EPHX3, EPHX4, EPM2A, EPN2, ERCC2, ERCC3, ERCC4, ERCC8, ERLIN2, ESCO1, ESCO2, ETFA, ETFB, ETHE1, ETNK1, ETNK2, ETNPPL, EVA1A, EXOC1, EXOC4, EXT1, EXT2, EXTL1, EYA1, EZH1, FA2H, FABP3, FADS3, FAF1, FAF2, FAHD1, FAHD2A, FAM110A, FANCF, FANCL, FAR1, FAR2, FBH1, FBP2, FBXL12, FBXL13, FBXL14, FBXL15, FBXL16, FBXL17, FBXL18, FBXL19, FBXL2, FBXL20, FBXL22, FBXL3, FBXL4, FBXL5, FBXL6, FBXL7, FBXL8, FBXO10, FBXO11, FBXO15, FBXO16, FBXO17, FBXO2, FBXO21, FBXO22, FBXO24, FBXO25, FBXO27, FBXO28, FBXO3, FBXO30, FBXO31, FBXO32, FBXO33, FBXO34, FBXO36, FBXO38, FBXO39, FBXO4, FBXO40, FBXO41, FBXO42, FBXO43, FBXO44, FBXO45, FBXO46, FBXO47, FBXO48, FBXO5, FBXO6, FBXO7, FBXO8, FBXO9, FBXW10, FBXW11, FBXW12, FBXW2, FBXW4, FBXW5, FBXW7, FBXW8, FBXW9, FCSK, FDX2, FEM1A, FEM1B, FEM1C, FEZ2, FGD1, FGD2, FGD3, FGD4, FGD5, FGD6, FH, FIG4, FIS1, FLAD1, FLCN, FN3K, FN3KRP, FOXK1, FOXK2, FOXO1, FOXO3, FOXO3B, FOXRED1, FOXRED2, FPGT, FSCB, FTMT, FUCA1, FUCA2, FUNDC1, FUNDC2, FUT1, FUT2, FUT3, FUT5, FUT6, FUT7, FUT8, FUT9, FXN, FYCO1, FZR1, G2E3, GABARAPL1, GABARAPL2, GAL3ST1, GAL3ST4, GALC, GALK2, GALM, GALNT10, GALNT12, GALNT13, GALNT14, GALNT15, GALNT16, GALNT2, GALNT3, GALNT4, GALNT6, GALNT7, GALNT9, GALNTL6, GALT, GAN, GATA4, GATB, GATC, GBA2, GBA3, GBE1, GBGT1, GCNT1, GCNT2, GCNT3, GCNT4, GCNT7, GDA, GDE1, GDPD1, GDPD3, GDPD4, GFOD1, GFOD2, GFPT1, GFPT2, GGCT, GGT6, GID4, GK, GK2, GK5, GLB1L, GLB1L2, GLB1L3, GLMN, GLOD4, GLOD5, GLRX5, GLT1D1, GLUD2, GLYCTK, GMCL1, GMPPA, GMPR2, GNB2, GNE, GNL3, GNL3L, GNPAT, GNPDA2, GNPNAT1, GOT1L1, GPAM, GPAT2, GPAT3, GPAT4, GPD1L, GPLD1, GPS1, GPSM1, GRHPR, GRWD1, GRXCR1, GRXCR2, GTF2E1, GUCY2D, GUCY2F, GXYLT2, GYS1, GYS2, GZF1, HAAO, HACD1, HACD2, HACD3, HACD4, HACE1, HACL1, HACL2, HADHB, HAGHL, HAP1, HARS2, HAX1, HCCS, HCN1, HDDC3, HECTD1, HECTD2, HECTD3, HECW1, HECW2, HEMK1, HERC1, HERC2, HERC4, HERC6, HEXD, HGD, HIC1, HIC2, HK3, HKDC1, HLTF, HMBS, HMG20A, HMG20B, HMGB4, HMGCLL1, HOGA1, HPDL, HPSE2, HS3ST2, HS3ST3B1, HS3ST4, HS3ST5, HS3ST6, HS6ST3, HSD17B12, HSD17B13, HSD3B7, HSDL1, HSDL2, HSPB8, HSPBP1, HUWE1, HVCN1, HYAL3, HYI, HYKK, IAH1, IBTK, IDI2, IDNK, IDO2, IDS, IFI16, IFIH1, IFT20, IFT88, IL33, ILRUN, ING1, ING2, ING3, ING4, ING5, INMT, INPP1, INPP4A, INPP4B, INPP5A, INPP5D, INPP5E, INPP5F, INPP5J, INPP5K, INPPL1, INSIG1, INSIG2, IP6K1, IP6K2, IP6K3, IPMK, IPPK, IRF2BPL, IRF8, IRF9, IRGM, ISCA2, ITCH, ITPK1, ITPKB, ITPKC, ITPR2, IVNS1ABP, JADE1, JADE2, JADE3, JMJD7-PLA2G4B, JOSD2, KAT6A, KAT8, KATNB1, KBTBD11, KBTBD12, KBTBD13, KBTBD2, KBTBD3, KBTBD4, KBTBD6, KBTBD7, KBTBD8, KCMF1, KCNAB1, KCNAB2, KCNAB3, KCNE4, KCNE5, KCNF1, KCNG1, KCNG2, KCNG3, KCNH3, KCNH4, KCNH8, KCNJ13, KCNJ14, KCNJ15, KCNJ16, KCNJ2, KCNJ9, KCNK12, KCNK13, KCNK15, KCNK16, KCNK4, KCNK7, KCNRG, KCNS2, KCNS3, KCNT1, KCNT2, KCNV1, KCTD1, KCTD10, KCTD11, KCTD13, KCTD14, KCTD15, KCTD17, KCTD18, KCTD19, KCTD2, KCTD20, KCTD21, KCTD3, KCTD4, KCTD5, KCTD6, KCTD7, KCTD9, KDM1B, KDM2B, KDM4A, KDM5B, KDSR, KHK, KIF14, KIF25, KLF15, KLHDC2, KLHDC3, KLHL1, KLHL10, KLHL11, KLHL12, KLHL13, KLHL14, KLHL15, KLHL17, KLHL18, KLHL2, KLHL20, KLHL21, KLHL22, KLHL24, KLHL25, KLHL26, KLHL27, KLHL28, KLHL29, KLHL3, KLHL30, KLHL31, KLHL32, KLHL33, KLHL34, KLHL35, KLHL36, KLHL38, KLHL4, KLHL40, KLHL41, KLHL42, KLHL5, KLHL6, KLHL7, KLHL8, KLHL9, KMO, KMT2B, KMT2C, KMT2D, KMT2E, KMT5A, KMT5B, KMT5C, L2HGDH, LACRT, LAMTOR4, LAMTOR5, LARGE2, LARP1, LCAT, LCLAT1, LDHAL6A, LDHD, LEP, LGALS8, LHPP, LIPC, LIPE, LIPH, LIPI, LIPK, LIPM, LIPN, LIPT2, LIX1, LIX1L, LMO7, LNX1, LNX2, LOC102724560, LONRF1, LONRF2, LONRF3, LPCAT1, LPCAT2, LPCAT3, LPCAT4, LPGAT1, LPIN1, LPIN2, LPIN3, LPO, LRR1, LRRC14, LRRC28, LRRC41, LRRC51, LRRC58, LRSAM1, LTN1, LYG1, LYPLA1, LYPLA2, LYPLAL1, LYZL4, LZTR1, MAFK, MAGEB2, MAGED2, MAGEH1, MAGEL2, MAGT1, MALT1, MAN1A1, MAN1C1, MAN2C1, MANBA, MANEA, MANEAL, MAP1LC3B2, MAP1LC3C, MAP1S, MAPDA, MARCHF1, MARCHF10, MARCHF11, MARCHF2, MARCHF3, MARCHF4, MARCHF5, MARCHF6, MARCHF7, MARCHF8, MARCHF9, MARS1, MARS2, MAT2B, MBOAT1, MBOAT2, MCEE, MDH1B, MECR, MED8, METTL2A, METTL6, MEX3A, MEX3B, MEX3C, MEX3D, MFN1, MFN2, MFSD1, MGAM2, MGAT3, MGAT4A, MGAT4C, MGAT4D, MGRN1, MIB1, MIB2, MICAL1, MICAL2, MICAL3, MID1, MID2, MIOX, MKRN1, MKRN2, MKRN3, MLLT10, MLLT6, MLPH, MLST8, MLYCD, MMADHC, MNAT1, MOCS1, MOCS2, MOCS3, MOGAT1, MOGAT2, MOGAT3, MOV10L1, MPI, MPND, MPST, MRI1, MRPL49, MSL2, MSMO1, MSRB1, MSRB2, MSRB3, MT3, MTA1, MTARC1, MTARC2, MTBP, MTCH1, MTCH2, MTCL2, MTDH, MTERF3, MTF2, MTHFD1L, MTHFD2L, MTHFS, MTHFSD, MTM1, MTMR1, MTMR14, MTMR2, MTMR3, MTMR4, MTMR6, MTMR8, MTMR9, MTREX, MUL1, MVD, MYCBP2, MYCN, MYLIP, MYNN, MYO5B, MYRIP, MYSM1, N4BP1, NAA10, NAA20, NAA30, NAA35, NAA40, NAA50, NAA60, NAA80, NACC1, NACC2, NADK, NADK2, NANP, NANS, NAPEPLD, NAPRT, NARF, NAT14, NAT8, NAT9, NBR1, NDN, NDST2, NDST3, NDST4, NDUFAF1, NDUFAF2, NDUFB11, NDUFC2-KCTD14, NEDD4, NEDD8, NEU3, NEU4, NEURL1, NEURL1B, NEURL2, NFX1, NFXL1, NHLRC1, NIPA1, NIT1, NIT2, NLE1, NME1-NME2, NME3, NME4, NME5, NME6, NME7, NMNAT2, NMRK1, NMRK2, NOSIP, NOX1, NOX3, NPC2, NPL, NPRL2, NPRL3, NRBF2, NRBP2, NRF1, NSD1, NSD2, NSFL1C, NSMCE1, NSMCE2, NSMCE3, NT5C, NT5C1A, NT5C1B, NT5C1B-RDH14, NT5C3A, NT5C3B, NT5DC1, NT5DC2, NT5DC3, NTAN1, NTAQ1, NTPCR, NUB1, NUDT1, NUDT11, NUDT12, NUDT13, NUDT14, NUDT15, NUDT16, NUDT16L1, NUDT17, NUDT18, NUDT19, NUDT2, NUDT21, NUDT22, NUDT3, NUDT4, NUDT5, NUDT6, NUDT7, NUDT8, NUP133, NUP160, NUP188, NUP214, NUP37, NUP43, NUP62, NUP88, NUPR1, OAS2, OAS3, OASL, OBI1, OCA2, OCRL, OGDHL, OLAH, OR10G7, OR10K2, OR10Q1, OR1E1, OR1G1, OR2A4, OR2T29, OR2T34, OR2V2, OR2Z1, OR3A1, OR4A15, OR4A16, OR4C15, OR4C6, OR4F15, OR4P4, OR4Q3, OR51B4, OR52A1, OR52D1, OR52E4, OR52E8, OR52H1, OR52K2, OR52N2, OR52N4, OR52N5, OR56A1, OR56B1, OR56B4, OR5AK2, OR5AS1, OR5M8, OR5P2, OR5P3, OR5T1, OR5T2, OR6B2, OR6K6, OR6S1, OR8D4, OR8H1, OR8H2, OR8H3, OR8K5, ORAI1, OSBPL7, OTUB1, OTUB2, OTUD1, OTUD3, OTUD4, OTUD5, OTUD6A, OTUD6B, OTUD7A, OTUD7B, OTULIN, OTULINL, OXA1L, OXSM, P4HA3, PABIR1, PACS2, PAF1, PAFAH1B2, PAFAH2, PAN2, PANK2, PANK3, PANK4, PAOX, PAPSS2, PARP11, PATZ1, PCBD2, PCGF1, PCGF2, PCGF3, PCGF5, PCGF6, PCK2, PCLO, PCNP, PCYOX1L, PCYT2, PDE12, PDE6D, PDHX, PDP1, PDP2, PDSS1, PDSS2, PDZRN3, PDZRN4, PEDS1, PEDS1-UBE2V1, PELI1, PELI2, PEMT, PEX10, PEX12, PEX2, PFKFB2, PFKL, PFKM, PFKP, PGAM1, PGAM4, PGK2, PGLS, PGLYRP2, PGM2, PGM2L1, PGM3, PGM5, PGP, PGS1, PHF1, PHF10, PHF12, PHF13, PHF14, PHF19, PHF2, PHF20, PHF20L1, PHF21A, PHF21B, PHF23, PHF24, PHF3, PHF7, PHIP, PHOSPHO2, PHPT1, PHRF1, PHYHD1, PHYKPL, PI4K2A, PI4K2B, PI4KA, PI4KB, PIAS1, PIAS2, PIAS3, PIAS4, PIGA, PIGB, PIGC, PIGH, PIGK, PIGL, PIGM, PIGP, PIGU, PIGV, PIGW, PIGX, PIGY, PIGZ, PIK3C2A, PIK3C2G, PIK3R4, PIK3R6, PIP4K2A, PIP4K2C, PIP5K1B, PIP5K1C, PIP5KL1, PJA1, PJA2, PLA1A, PLA2G12A, PLA2G12B, PLA2G15, PLA2G2C, PLA2G2F, PLA2G4B, PLA2G4C, PLA2G4D, PLA2G4E, PLA2G4F, PLA2G5, PLAA, PLAAT3, PLCB2, PLCB4, PLCD4, PLCH1, PLCH2, PLCL2, PLCXD1, PLCXD2, PLCXD3, PLCZ1, PLD6, PLEKHF1, PLEKHF2, PLEKHM1, PLK5, PML, PMM1, PMM2, PMVK, PNLIPRP1, PNLIPRP3, PNPLA1, PNPLA2, PNPLA3, PNPLA5, PNPLA7, PNPLA8, PNPT1, POC1B, POC1B-GALNT4, POFUT1, POLD2, POLD3, POLD4, POLDIP2, POLG, POLG2, POLR1B, POLR1C, POLR1D, POLR1E, POLR1F, POLR1H, POLR2A, POLR2B, POLR2C, POLR2D, POLR2E, POLR2F, POLR2G, POLR2H, POLR2I, POLR2J, POLR2J2, POLR2J3, POLR2K, POLR2L, POLR3A, POLR3B, POLR3C, POLR3D, POLR3F, POLR3G, POLR3GL, POLR3H, POLR3K, POMGNT1, POMGNT2, PPA1, PPA2, PPARGC1A, PPCS, PPIL2, PPIP5K1, PPIP5K2, PPME1, PPOX, PRDM2, PRDM6, PRDM7, PRDX1, PRDX3, PRDX4, PRIM1, PRIM2, PRKAG2, PRKAG3, PRKN, PRMT2, PRMT6, PRMT7, PRMT8, PRMT9, PRODH2, PRPF19, PRPS1, PRPS1L1, PRPS2, PRPSAP1, PRPSAP2, PRUNE1, PRXL2B, PSMA8, PSMB11, PSMC5, PSMD10, PSMD12, PSMD14, PSMD4, PSMD6, PSMD7, PSMD8, PTER, PTGDS, PTGES2, PTGR3, PTPN22, PWP1, PYCARD, PYGO1, PYGO2, PYROXD1, QARS1, QRSL1, QTGAL, QTMAN, RAB1B, RAB3GAP1, RAB3GAP2, RAB40C, RABGEF1, RAD18, RAD23A, RAD23B, RAD54L, RAE1, RAG1, RANBP2, RAPSN, RARS1, RARS2, RASIP1, RBBP4, RBBP5, RBBP6, RBBP7, RBCK1, RBKS, RBSN, RBX1, RC3H1, RCBTB1, RCBTB2, RCHY1, RDH10, RDH16, REV3L, RFC5, RFFL, RFPL4B, RFWD3, RGN, RHBG, RHOBTB1, RHOBTB2, RHOBTB3, RIGI, RIMKLA, RIMKLB, RIMS1, RIMS2, RING1, RLIM, RMC1, RMND5A, RMND5B, RNF10, RNF103, RNF11, RNF111, RNF112, RNF113A, RNF114, RNF115, RNF121, RNF122, RNF123, RNF125, RNF126, RNF133, RNF135, RNF138, RNF139, RNF14, RNF141, RNF144A, RNF144B, RNF145, RNF146, RNF148, RNF151, RNF152, RNF157, RNF166, RNF168, RNF169, RNF17, RNF170, RNF180, RNF181, RNF182, RNF183, RNF185, RNF186, RNF187, RNF19A, RNF19B, RNF2, RNF20, RNF207, RNF208, RNF212, RNF212B, RNF213, RNF214, RNF215, RNF216, RNF217, RNF220, RNF222, RNF223, RNF224, RNF24, RNF25, RNF26, RNF31, RNF32, RNF34, RNF38, RNF39, RNF4, RNF40, RNF41, RNF44, RNF5, RNF6, RNF7, RNF8, RNFT2, RPE, RPEL1, RPH3A, RPH3AL, RPL5, RPP14, RRAGB, RRAGC, RRAGD, RSF1, RSPRY1, RUBCN, RUBCNL, RUFY1, RUFY2, RUFY4, RUVBL2, RWDD3, S100A8, S100A9, SAG, SARDH, SARS2, SASH1, SAT2, SATL1, SC5D, SCAF11, SCCPDH, SCFD1, SCO2, SCP2, SDHAF3, SDR16C5, SDR39U1, SDR42E1, SDR9C7, SEH1L, SENP1, SENP2, SENP3, SENP5, SENP6, SENP7, SENP8, SEPHS1, SEPHS2, SESN1, SESN2, SESN3, SETD1B, SETD2, SETDB1, SETDB2, SETMAR, SFXN1, SFXN2, SFXN3, SFXN4, SFXN5, SGSH, SH3GLB1, SH3RF1, SH3RF2, SH3RF3, SHARPIN, SHKBP1, SHPK, SHPRH, SIAE, SIAH1, SIAH2, SIAH3, SIRT4, SIRT6, SKIC8, SKP2, SLC10A7, SLC13A5, SLC16A10, SLC16A11, SLC16A13, SLC16A14, SLC16A9, SLC17A2, SLC17A3, SLC17A4, SLC18B1, SLC20A1, SLC23A3, SLC24A1, SLC25A1, SLC25A11, SLC25A14, SLC25A16, SLC25A17, SLC25A19, SLC25A21, SLC25A23, SLC25A24, SLC25A25, SLC25A26, SLC25A27, SLC25A28, SLC25A3, SLC25A30, SLC25A31, SLC25A32, SLC25A33, SLC25A34, SLC25A35, SLC25A36, SLC25A37, SLC25A38, SLC25A39, SLC25A40, SLC25A41, SLC25A42, SLC25A43, SLC25A44, SLC25A45, SLC25A46, SLC25A47, SLC25A48, SLC25A51, SLC25A53, SLC26A11, SLC26A7, SLC27A2, SLC27A3, SLC27A4, SLC27A5, SLC27A6, SLC30A10, SLC30A2, SLC30A3, SLC30A4, SLC30A5, SLC30A6, SLC30A7, SLC30A8, SLC30A9, SLC31A2, SLC33A2, SLC35A1, SLC35A2, SLC35A3, SLC35A4, SLC35B1, SLC35B2, SLC35B3, SLC35B4, SLC35C1, SLC35D1, SLC35D3, SLC35E1, SLC35E2B, SLC35E3, SLC35E4, SLC35F1, SLC35F2, SLC35F3, SLC35F5, SLC35G1, SLC35G2, SLC35H1, SLC38A10, SLC38A7, SLC39A1, SLC39A13, SLC39A3, SLC39A7, SLC45A1, SLC45A3, SLC48A1, SLC4A1AP, SLC4A3, SLC4A9, SLC67A2, SLC75A1, SLC7A13, SLC9A4, SLC9A5, SLC9A8, SLC9B1, SLC9B2, SLC9C1, SLN, SLX4, SMAD7, SMCR8, SMPD2, SMPDL3A, SMU1, SMURF1, SMYD1, SNRNP200, SNRNP40, SNRNP70, SNURF, SNX32, SOCS1, SOCS2, SOCS3, SOCS4, SOCS5, SOCS6, SOCS7, SP110, SPATA18, SPHK2, SPNS1, SPOPL, SPSB1, SPSB2, SPSB3, SPSB4, SQSTM1, SREBF1, SREBF2, SRM, SRXN1, ST20-MTHFS, ST3GAL2, ST3GAL3, ST6GAL1, ST6GAL2, ST6GALNAC1, ST6GALNAC2, ST6GALNAC5, ST6GALNAC6, ST8SIA5, ST8SIA6, STAMBPL1, STAR, STARD4, STARD5, STARD6, STARD7, STARD8, STARD9, STING1, STUB1, STX17, STX1A, SUGT1, SULT1C3, SULT6B1, SUMO2, SUMO3, SUPT20H, SUPT5H, SUV39H1, SUV39H2, SVIP, SVOP, SYNJ1, SYNJ2, SYNPO2, SYTL1, SYTL2, SYTL3, SYTL4, SYTL5, SYVN1, TAB3, TAF1D, TAF3, TALDO1, TAP1, TAP2, TATDN1, TAX1BP1, TBC1D1, TBC1D12, TBC1D14, TBC1D17, TBC1D25, TBC1D5, TBL1X, TBL1XR1, TCF19, TCN2, TDO2, TECPR2, TECR, TECRL, TEX264, TFEB, TGDS, THEM4, THEM5, THNSL2, THTPA, TICAM1, TIGAR, TKFC, TKT, TKTL1, TKTL2, TLE1, TLE2, TLE3, TMBIM6, TMEM129, TMEM208, TNFAIP1, TNFAIP3, TNIP1, TNIP2, TNIP3, TOLLIP, TOMM20, TOMM22, TOMM40, TOMM5, TOMM6, TOMM7, TOMM70, TOPORS, TP53INP1, TP53INP2, TPCN2, TPT1, TRAF2, TRAF3, TRAF4, TRAF5, TRAF6, TRAF7, TRAIP, TRAK2, TRAPPC8, TRIB1, TRIB2, TRIB3, TRIM10, TRIM11, TRIM15, TRIM17, TRIM2, TRIM21, TRIM22, TRIM23, TRIM25, TRIM26, TRIM27, TRIM3, TRIM31, TRIM32, TRIM33, TRIM34, TRIM35, TRIM36, TRIM37, TRIM38, TRIM39, TRIM40, TRIM41, TRIM42, TRIM43, TRIM45, TRIM46, TRIM47, TRIM5, TRIM50, TRIM52, TRIM54, TRIM55, TRIM56, TRIM58, TRIM59, TRIM6, TRIM60, TRIM61, TRIM62, TRIM63, TRIM65, TRIM66, TRIM67, TRIM68, TRIM69, TRIM7, TRIM71, TRIM72, TRIM8, TRIM9, TRIML1, TRIP12, TRIT1, TRPC1, TRPC4AP, TRPC7, TRPM1, TRPM5, TTC3, TULP4, TUSC3, TXN, TXN2, TXNRD3, UAP1L1, UBA5, UBA6, UBA7, UBAC1, UBAP1, UBAP2, UBD, UBE2A, UBE2B, UBE2C, UBE2D1, UBE2D3, UBE2E1, UBE2E2, UBE2E3, UBE2F, UBE2G1, UBE2G2, UBE2H, UBE2J1, UBE2J2, UBE2K, UBE2L5, UBE2L6, UBE2M, UBE2NL, UBE2O, UBE2Q1, UBE2Q2, UBE2QL1, UBE2R2, UBE2S, UBE2T, UBE2U, UBE2V2, UBE2W, UBE2Z, UBE3A, UBE3B, UBE3C, UBE3D, UBE4A, UBE4B, UBFD1, UBL5, UBL7, UBOX5, UBQLN1, UBQLN2, UBQLN4, UBR1, UBR2, UBR3, UBR5, UBR7, UBXN1, UBXN2A, UBXN2B, UBXN4, UBXN6, UBXN7, UBXN8, UCHL1, UCHL3, UCK1, UEVLD, UFC1, UFD1, UFM1, UFSP1, UFSP2, UGP2, UGT1A10, UGT1A7, UGT2A1, UGT2A3, UGT2B10, UGT2B11, UGT2B15, UGT2B17, UGT2B28, UGT2B4, UGT2B7, UHRF1, UHRF2, UNK, UNKL, UPB1, UPRT, UQCRHL, URAD, URM1, UROC1, UROS, USP10, USP11, USP12, USP15, USP16, USP18, USP20, USP21, USP22, USP24, USP25, USP26, USP27X, USP28, USP29, USP3, USP31, USP33, USP34, USP35, USP36, USP37, USP38, USP39, USP4, USP40, USP42, USP43, USP44, USP45, USP46, USP48, USP49, USP5, USP50, USP51, USP53, USP54, USP8, USP9Y, USPL1, UVRAG, UXS1, VARS2, VCPIP1, VPS11, VPS13A, VPS13C, VPS13D, VPS41, VPS4A, VPS4B, VPS51, VPS8, WAC, WDFY1, WDFY2, WDFY3, WDR12, WDR24, WDR26, WDR41, WDR45, WDR45B, WDR5, WDR53, WDR59, WDR5B, WDR6, WDR76, WDR81, WDR82, WDSUB1, WDTC1, WSB1, WSB2, WWOX, WWP2, XBP1, XPA, XYLB, XYLT1, XYLT2, YOD1, ZBTB1, ZBTB10, ZBTB11, ZBTB12, ZBTB14, ZBTB16, ZBTB17, ZBTB18, ZBTB2, ZBTB20, ZBTB21, ZBTB22, ZBTB24, ZBTB25, ZBTB26, ZBTB3, ZBTB32, ZBTB33, ZBTB34, ZBTB35, ZBTB37, ZBTB38, ZBTB39, ZBTB4, ZBTB40, ZBTB41, ZBTB42, ZBTB43, ZBTB44, ZBTB45, ZBTB46, ZBTB47, ZBTB48, ZBTB49, ZBTB5, ZBTB6, ZBTB7A, ZBTB7B, ZBTB7C, ZBTB8A, ZBTB8B, ZBTB9, ZC3H12A, ZC3HC1, ZFAND2A, ZFAND3, ZFAND5, ZFAND6, ZFPL1, ZFTRAF1, ZFYVE1, ZFYVE16, ZFYVE21, ZFYVE26, ZFYVE28, ZFYVE9, ZKSCAN3, ZMIZ1, ZMIZ2, ZMYND11, ZMYND8, ZNF341, ZNF451, ZNF598, ZNRF1, ZNRF2, ZNRF3, ZRANB1, ZSWIM2, ZSWIM5, ZSWIM6, ZSWIM8, ZUP1, ZYG11A, ZYG11B
